Paper: PMC6852911
Source: Rummagene, which extracts columns of genes from supplementary tables. Genes are given as human symbols even where the study used another organism, and not in the table's order.

Column: 12881_2019_Article_916.nxml--Gene
Caption: ratio for most of the tests could be considered valid. The T allele of rs**2**  SNPs showing significant p-value before FDR correctionAK5ADAMTS14MEIS1CACNA2D3SATB2TOX3PAX8OPCMLESRRGPIN1CACNA1CAPH1APER2UPP2RANBP5EBF3
Genes (16): OPCML, TOX3, UPP2, PIN1, APH1A, EBF3, CACNA2D3, MEIS1, ESRRG, AK5, CACNA1C, PAX8, ADAMTS14, SATB2, PER2, IPO5

Column: 12881_2019_916_MOESM1_ESM.xlsx-Sheet1-MAPPED_GENE
Caption: most of the tests could be considered valid. The T allele of rs2302729 on CACNA**1**  Additional file 1. Full results for the multinomial regression analysis
Genes (28): TLN2, PLLP, PER2, NAALADL2, NOL4, HCRTR2, OPCML, NEDD4L, EPB41L3, ADAMTS14, PIN1, AK5, MTUS2, CACNA1C, MEIS1, PLCL1, ALG10B, TOX3, APH1A, EBF3, CEP152, DLX5, RBFOX1, LMBRD1, EYA1, FBXL13, PKNOX2, RASD1
